Paper: PMC10253210
Source: Rummagene, which extracts columns of genes from supplementary tables. Genes are given as human symbols even where the study used another organism, and not in the table's order.

Column: cells-12-01554.nxml--Molecular_Characterization
Genes (5): CD34, CD36, GYPA, SPN, TFRC
